Paper: PMC5663521
Source: Rummagene, which extracts columns of genes from supplementary tables. Genes are given as human symbols even where the study used another organism, and not in the table's order.

Column: oncotarget-08-83354-s007.xlsx-Sheet0-Supplementary_Table_6_IPA_Upstream_Regulator_analysis_for_genes_up-regulated_in_BM-MSC_exposed_to_MLL_ENL_leukemia
Caption: found RELA (p65 subunit of NF-κB), FOXO1, HTT, SMARCA4, CTNNB1, STAT1, STAT3 and HIF1A (**Supplementary Table 6**)
Genes (274): ZBTB7A MTA2 NFKBIA LRP8 RBL1 CTNNB1 IKZF1 FGFR3 NR4A3 HOXC6 CEBPE MEF2C NR2E3 TRIM24 BACH2 DNMT3B CERS2 EGR1 SMARCA4 TP53 JUN DNMT3A SATB1 FOS IRF1 YEATS4 PRDM1 IRF9 RBPJ FOXM1 SMAD5 ELF5 IRF8 PRAG1 ZBED6 TCFL5 RAD9A HEY1 ICMT TAF4B SUPT5H N4BP2L2 SMAD4 HDAC7 FOXO1 PYCARD PRKRA NR2F6 TSC22D3 GATA2 STAT6 SOX4 SUPT16H RELA S100A4 KLF10 SPDEF ZNF652 CDK2AP1 MAML3 HDAC3 AR FANCC PPARA BHLHA15 DMTF1 DDIT3 SPI1 MYB RARA EP300 NR1D2 STAT3 MEF2D MBD2 HOXA5 EHF GPS2 MAML2 VDR PCGF2 ZNF91 NCOA2 HOXA10 ECSIT HTT MYSM1 NUAK1 NKX3-1 MED1 MRTFB CNOT7 FOXL2 HOXA9 CREBBP ZNF85 BCL11B POU4F3 SMAD7 NFATC1 ZBTB7C ID1 ELF4 PRMT5 TBX2 GATA3 ZBTB5 TARBP2 BMI1 CBX5 RUNX1 NR1I3 CDKN2A PGR RARB ATF4 UBE3A MCRS1 STK4 YBX1 GABPA NOTCH3 CBX2 RORA HDAC5 MAF STAT5B CCN5 LEF1 NAT8 SOX2 DLX2 TAL1 GTF2I SMARCC1 AHR NFATC4 NR4A2 SP1 HOXD10 WT1 SIN3B TFEC TP73 SIRT1 RELB FOSL1 FOXP3 STAT1 IRF3 NR3C1 NCOR2 CEBPB CCND3 FANCA ZEB2 BCL6 ETV5 TBX21 ZBTB20 FANCE GFI1 MLX PPP2CA REL ING1 HDAC2 SMAD3 ARID1A CHUK JUNB USP21 HDAC1 ID3 TCF12 CXXC1 CBFB CBX1 BCL3 ZFP36 COMMD3-BMI1 FANCG NR1H4 TOPBP1 SREBF1 DNASE1L3 EGR2 NR1D1 TARDBP CBX7 ESR1 STAT5A GATA6 ID2 SRF POU2F1 ASB9 NFATC2 KLF4 POU2F2 NFIL3 CRTC1 ELK1 CEBPA GLI2 IPMK YWHAB LIMD1 ESR2 HR TAF4 SP3 HSF1 TWIST2 NR1H3 PPARG ETS1 IGF2BP1 USF1 PLSCR1 TWIST1 TCF3 PAX5 HDAC4 TP63 NFE2L2 HNF1A FOXF1 WWC1 SOX11 MECP2 ELF3 IRF4 CYLD PBX1 POU2AF1 RBFOX2 IRF2 HIVEP2 ERG RBCK1 RUNX3 NR4A1 MBD3 NR3C2 KLF6 FANCF ZBTB49 BCOR NOTCH1 HIF1A NFYA MLLT3 NFKB2 NPAS1 SMARCB1 MAP2K1 DICER1 HNF4A SGK1 THRB PPARD NFATC3 MRTFA MECOM BRD4 SALL2 ZBTB48 HOXA3 STAT2 ZFPM1 FANCL SOX18 CARM1
